Gene lists read by software from the paper's tables and supplementary files (Rummagene). Names were converted to human gene symbols, whatever the organism studied; row order is not kept.

Genes (8): SNX6, TFAM, DNAH8, RPL18, TECR, RPL7, TPI1, RPS5
Column: fphys-13-882792.nxml--Genes
Caption: than other reference genes (average SD = 0.73, 0.74, 0.76, respectively). For different treatments (**Table 2**)  Expression stability ranking of the 14 candidate reference genes based on five algorithmsRankTERRPL7RPS5Zdhhc15EF1-γRPL18Tmub1SNX6ATPaseTFAMα-TUBEIFTPICOX7

Paper: PMC9082747
